Paper: PMC3665937
Gene lists read by software from the paper's tables and supplementary files (Rummagene). Names were converted to human gene symbols, whatever the organism studied; row order is not kept.

Column: fimmu-04-00125.nxml--Marker
Genes (12): CD69, KLRD1, KLRC1, KLRC2, KIR3DL1, NCAM1, KIR2DL1, CD226, KLRK1, NCR3, TLR2, KIR2DL3
